Gene lists read by software from the paper's tables and supplementary files (Rummagene). Names were converted to human gene symbols, whatever the organism studied; row order is not kept.

Genes (6): DOCK11, FLVCR2, GCA, QPCT, TGM2, UGT8
Column: 41559_2025_2752_MOESM1_ESM.pdf-5-CGA

Genes (4): AGA, ATM, CGA, PCYT1A
Column: 41559_2025_2752_MOESM1_ESM.pdf-11-CGC; 41559_2025_2752_MOESM1_ESM.pdf-11-CGC_1

Paper: PMC12328207
